Paper: PMC11139667
Source: Rummagene, which extracts columns of genes from supplementary tables. Genes are given as human symbols even where the study used another organism, and not in the table's order.

Column: 41467_2024_48397_MOESM1_ESM.pdf-1-Gene
Genes (18): IDO1, STAT1, CYP1A1, IRF1, SMARCC2, SMARCC1, PHF8, SMARCB1, IKZF1, FLI1, GAPDH, CYP1B1, KMT2A, KAT5, SMARCA4, KAT2B, SPI1, TAF1

Column: 41467_2024_48397_MOESM4_ESM.xlsx-SFig1-FigS1A
Genes (5): FLI1, IRF1, SPI1, IKZF1, STAT1

Column: 41467_2024_48397_MOESM4_ESM.xlsx-SFig3-FigS3F
Genes (9): KAT2B, KDM2A, SMARCC2, KAT5, TAF1, SMARCA4, SMARCC1, PHF8, HK1
